Paper: PMC7757154
Gene lists read by software from the paper's tables and supplementary files (Rummagene). Names were converted to human gene symbols, whatever the organism studied; row order is not kept.

Column: ijmsv18p0364.nxml--Gene
Caption: Shiga, Japan. The primer sequence of these genes for qRT-PCR was summarized in Table **1**  Primer sequence of genes screened by transcriptome sequencing analysisRPL10RPL10ARPL12RPL19RPL36RPL38RPL41RPL6RPL8RPS12RPS14RPS15ARPS2RPS27ARPSA
Genes (15): RPL41 RPS12 RPS2 RPS15A RPSA RPL38 RPL8 RPL19 RPS27A RPL6 RPL10A RPL10 RPL12 RPS14 RPL36
